Paper: PMC9693995
Gene lists read by software from the paper's tables and supplementary files (Rummagene). Names were converted to human gene symbols, whatever the organism studied; row order is not kept.

Column: pharmaceutics-14-02354.nxml--System_Sample_ID; pharmaceutics-14-02354.pdf-1-Unnamed_0; pharmaceutics-14-02354.pdf-2-Unnamed_0
Caption: seen to be morphologically similar (i.e., rough microspheres) with a similar size distribution range (**Table 4**)  Physical examination results of TAA spray-dried products with ABC blowing agent in comparison with micronized TAAFormula IDF8F9F10F11Micronized TAA
Genes (5): ATP5PF F2 F3 F5 F7
